Gene lists read by software from the paper's tables and supplementary files (Rummagene). Names were converted to human gene symbols, whatever the organism studied; row order is not kept.

Genes (249): NEFH AKR1B1 CA3 EDNRA CYP1A1 TOP2A CASP3 CA12 ADRA2B COX6B1 RXRA TAC1 CCL11 DRD4 MT-CO1 PRKCA SYK ESR1 AKT1 CYP3A43 CNR2 SOD1 TMPRSS11D FASN YARS1 KCNK4 ATM F2 CACNA1H CHRM4 TRPA1 SLC6A2 ATP2C1 BCL2L1 FECH MT-CO2 F7 SULT1A2 PLA2G1B CACNA1G ECE1 CSNK2A1 CTRB1 HMGB1 SQLE COL1A1 IMPDH2 CHRM2 GSR MMP9 VCAM1 ENOX2 TACR2 COX5B IL2 NR1H4 CD80 CES1 CD247 DRD5 EDN1 ADRA1D ADRB1 IMPDH1 CNR1 MMP2 ABCC2 ADRA2C ADRB2 HIF1A NOS3 MUC1 RELA BNIP3 AR ACTB NCOA1 MAOA JUN CYP2C19 EIF2AK3 TAT NPM1 CA13 LTA4H COX6C ODC1 TTR AHSA1 CRH COX5A ALOX5 CCL20 CASP9 PRSS1 ATF3 NGFR COL7A1 PARP4 TRPV3 CYP1A2 NF1 CHRNA7 EIF6 MMP12 CBFA2T3 GSTP1 TAC4 CYP1B1 TRPC3 ADRA1B PTPN11 TRPM8 CA5A ITGB3 COX7B MMP1 CCR3 CHRM1 ACTN3 CALCR CCL3 ADRA2A CCND3 CDK2 COX7A1 UGT2B17 CDKN1A DRD3 IL5 IL4 CXCL8 CA4 TNF CA14 PTGS2 ADH1C CA5B ACHE SCN5A TIMP1 PGR CDH3 MYC DDC F10 ESRRG YARS2 CYP3A4 TRPV1 OPRK1 CRHR2 HTR3A NEFL COX8A PAH TERT ADRB3 HBB F12 PTGS1 PPP3CA CCND1 CHRM3 OPRD1 NR0B2 BCL2 CES2 CCL2 IDO1 FIP1L1 OPRM1 CHRNA10 UCN2 GSTM2 TYR GRIA2 PRKCZ DRD2 SULT1A1 HBA2 FASLG AKR1C2 STAT3 MGST1 GABRA6 NCOA2 COX6A2 CA1 CA9 APP GABRA1 ADRA1A TH GSTM1 BIRC5 COL3A1 VEGFA COX4I1 PLAU SERPINE1 NFATC3 C3 IKBKB STAT1 FGF10 CRYZ HMOX1 FUT7 GSTA1 PRKCG PTPN3 MAPK1 CA7 CA6 SNCA MAOB FYN SLC6A3 GSTA2 FOS NME2 AQP1 PTPN6 COX7C GABRA5 PRKCB MT-CO3 TP53 CHRM5 CD86 SMO ICAM1 ADH1B ABCB1 VCP FABP6 C5 CA2 NFKBIA DRD1 GATA3 IGF2 EDN3 BCHE DPP4 NR1I2 PRSS3 AHR
Column: Table2.XLSX-All-Unnamed_4
Caption: Click here for additional data file

Genes (135): LTA4H STAT3 EIF6 CHRNA7 IKBKB CHRM5 CD247 RXRA ADRA2A TP53 CYP3A4 PGR ATP2C1 CCL2 TNF ABCC2 ADRA2B AR HTR3A MUC1 PRKCG BCL2L1 VEGFA DPP4 DRD1 FOS ICAM1 NFKBIA TRPC3 PRKCZ NR1I2 AKT1 COL1A1 CYP1A1 IL5 PTGS1 IGF2 CCL11 MAOB NOS3 CTRB1 CHRM3 IL4 ECE1 SCN5A EDNRA TOP2A GSTM2 PRKCA PTGS2 NCOA2 CHRM2 C3 GSTA1 ADH1B GSTA2 GRIA2 SLC6A2 OPRD1 VCAM1 ACHE CCND1 CHRM1 PRSS1 CCL3 ALOX5 ADRA1B C5 PLAU CASP9 RELA APP BIRC5 PRSS3 EDN3 CXCL8 AHR PRKCB CALCR CYP1A2 CYP3A43 F2 FASLG CD80 MAPK1 NFATC3 ITGB3 F10 IL2 F7 ACTB PPP3CA CHRM4 COL3A1 GABRA5 ESR1 CASP3 BCL2 ADRA1D STAT1 ENOX2 MYC MMP9 IDO1 SOD1 GABRA6 CD86 COL7A1 CDKN1A CCR3 PARP4 NPM1 CRYZ TRPV3 MAOA NF1 JUN NCOA1 FASN ADRA2C CYP1B1 SNCA TIMP1 CDK2 SLC6A3 ADRA1A MGST1 CCND3 ADRB2 GSTM1 GSTP1 GABRA1 OPRM1 ADRB1 AHSA1
Column: Table2.XLSX-TCMSP-Gene_Symbol
Caption: Click here for additional data file

Genes (27): CA13 FUT7 GSR CA3 MMP1 STAT3 CA12 CA4 CA6 FYN CA14 ACHE TERT CA1 CA9 MMP9 CES1 AKR1B1 CES2 MMP12 PTPN11 CA5B CA2 CA5A PTPN6 CA7 TTR
Column: Table2.XLSX-Swiss_0_5-Gene_Symbol
Caption: Click here for additional data file

Genes (73): YARS1 ADRA2A DRD2 BNIP3 MT-CO1 CHRNA10 CDH3 CNR1 OPRK1 ADRB1 TYR TRPM8 CBFA2T3 CES1 MT-CO3 COX4I1 COX5A FABP6 ESRRG ADRB3 PLA2G1B TRPV1 COX6A2 TAT TH CRHR2 TAC4 CNR2 FGF10 MT-CO2 YARS2 COX8A COX7C IMPDH2 COX7A1 DDC AQP1 ACTN3 NR1H4 DRD4 AR IMPDH1 HIF1A DRD1 AKR1C2 ADRA2C TACR2 ADRA1D TRPV3 ALOX5 COX6B1 ADRA1A NGFR ADRB2 DRD5 ADRA2B COX5B VCP ADRA1B KCNK4 TRPA1 ADH1C FECH COX7B DRD3 NEFH PAH UCN2 SMO CRH COX6C TAC1 NEFL
Column: Table2.XLSX-Batman_20-Gene_Symbol
Caption: Click here for additional data file

Genes (46): EDN1 ALOX5 HMOX1 CACNA1G CASP3 CACNA1H SULT1A2 CCND1 ATF3 BCHE CSNK2A1 TRPV1 SERPINE1 MAOA SULT1A1 IL4 HMGB1 SYK CYP1A2 ATM TRPA1 EIF2AK3 F12 UGT2B17 HBA2 ACHE TYR STAT3 NME1-NME2 MMP2 HBB NOS3 NR1I2 PTPN3 CYP2C19 CCL20 TMPRSS11D PLAU NR0B2 CA2 NME2 JUN ABCB1 GATA3 FIP1L1 SQLE
Column: Table2.XLSX-Stitch_0_7-Gene_Symbol
Caption: Click here for additional data file

Genes (55): HBA2 EDN1 CYP2C19 NEFH MMP1 PTGS1 NFKBIA MUC1 ABCC2 COL1A1 CASP9 NEFL TTR STAT3 NOS3 SERPINE1 CNR1 CCL3 RELA F10 EDN3 CCL2 JUN ECE1 DPP4 MMP9 BCL2 MMP2 MMP12 CNR2 CASP3 TP53 GSTM1 APP ABCB1 BCL2L1 EDNRA ESR1 ADH1C NGFR F7 VCP PTGS2 HIF1A MAPK1 DRD2 ICAM1 SOD1 F2 ATP2C1 HMOX1 SNCA VEGFA TNF PLAU
Column: Table4.XLSX-Common_targets-55-Unnamed_3; Table4.XLSX-C-T-D-Unnamed_4
Caption: Click here for additional data file

Genes (25): APP SOD1 JUN F2 ICAM1 EDN1 HIF1A ESR1 MAPK1 STAT3 BCL2L1 TP53 NFKBIA CASP3 MMP9 TNF BCL2 SERPINE1 PTGS2 MMP1 CCL2 NOS3 HMOX1 MMP2 RELA
Column: Table5.XLSX-PPI_data_of_26_key_targets-Supplementary_Table_S5_PPI_data_of_26_key_targets
Caption: Click here for additional data file

Genes (23): BCL2L1 TP53 RELA SERPINE1 JUN ESR1 HIF1A HMOX1 SOD1 TNF CASP3 STAT3 MMP9 NOS3 F2 MMP1 NFKBIA PTGS2 MAPK1 VEGFA EDN1 MMP2 ICAM1
Column: Table5.XLSX-PPI_data_of_26_key_targets-Unnamed_1
Caption: Click here for additional data file

Genes (48): PLAU MMP12 NEFH EDN3 APP CASP9 CCL3 NFKBIA ADH1C TP53 F2 CCL2 EDNRA NEFL COL1A1 TTR CASP3 NOS3 CYP2C19 MAPK1 JUN F7 PTGS1 ESR1 RELA TNF CNR2 MUC1 F10 MMP9 HMOX1 SOD1 EDN1 MMP2 MMP1 PTGS2 ECE1 NGFR STAT3 SNCA ATP2C1 BCL2 BCL2L1 ICAM1 CNR1 ABCB1 SERPINE1 HIF1A
Column: Table5.XLSX-PPI-combined_score_0_7-Supplementary_Table_S5_PPI_data_of_55_common_targets
Caption: Click here for additional data file

Genes (40): VCP BCL2L1 MMP1 MAPK1 TP53 TNF PTGS2 CASP9 NFKBIA EDNRA SOD1 CNR1 CYP2C19 HIF1A RELA MMP9 SNCA JUN GSTM1 MUC1 NGFR ICAM1 DRD2 NOS3 VEGFA CASP3 F2 F7 CNR2 PTGS1 TTR EDN1 STAT3 PLAU NEFL EDN3 HMOX1 MMP2 ESR1 SERPINE1
Column: Table5.XLSX-PPI-combined_score_0_7-Unnamed_1
Caption: Click here for additional data file

Genes (462): JPH3 TP53 GARS1 NAGA MPO MME PRKAG2 ITPKC ESR1 MMP9 MARS1 NCF4 ITGA3 TNFRSF1A NEFL ADAMTS13 NCF1 PKD2 ABCB1 PAPPA EPO NOD2 PKD1 HARS1 TRIM2 PSEN1 CASR VWF POGLUT1 LRRC8A PDE8B HSPB1 KLF2 PTGS2 EDNRA ICAM1 CHI3L1 CASP3 SERPINA3 SLURP1 CYBA SOD1 PYGL PARK7 PSAP HSPB8 ITCH CTLA4 PMP2 SRXN1 POFUT1 SLCO2B1 SMPD1 LRSAM1 GYS2 PON1 APOB ENO3 TTR FGA EDN1 BCKDHB DPP4 UMOD IRAK4 MFGE8 FIG4 CD36 TNNT2 HSD17B10 SLC22A7 TBP ADM2 VPS13C IL1A GRIN2A NDRG1 EDNRB TIRAP LCAT FGD4 HLA-DQA1 CYP2C19 SMAD3 RAC1 FOXC2 ENPP1 CX3CR1 CYP11B2 HEXA ALDH2 NOS3 PHKA2 HNRNPA2B1 MBP IGF1 NAGLU ATXN2 CCR5 EIF4G1 SRF GRIN1 CACNA1F TARDBP ABCG2 YARS1 ADORA3 MMP2 PRPS1 ECE1 GDNF IL10 F2R OCRL PPM1K GDAP1 RYR1 PRKAA1 COPA ABCB11 F13A1 JUP STAT3 IL6 CETP TNFRSF11A ADAM10 CST3 AGL AGTR2 PLG GYG1 MTMR2 IRF5 SLC2A10 PHYH NSMCE3 PSENEN CD14 DHTKD1 ADH1C DRD2 LMNA CXCL10 COL4A2 SLC22A11 AARS1 RNF213 SLC2A1 F10 HEXB PDCD1 VKORC1 ALOX15B LTC4S CAT DNM1 NDP SLC17A5 PHOX2B GAA ELOVL4 ATP7B CNR1 ATP1A1 APOL1 ABCB4 CNR2 EGFR NFKBIA GANAB SLC16A1 BCL2L1 CRP DYNC1H1 HDAC1 ABCA4 S1PR2 FLT1 SREBF2 SREBF1 L1CAM BCR KCNMB4 SOST ACE MYOCD CYP4A11 CALHM1 LDHA LRRK2 HFE SLC6A4 TG KARS1 MAPK3 TLR4 PLA2G7 PON2 F7 IL10RB EIF2AK4 TNFRSF11B GYS1 XK GBA1 PRKCSH A2M F3 LAMP2 TNFSF4 ABCA1 SP110 PTRH2 SMAD6 HIF1A ALG8 HTR2A GLRA1 P2RY12 DBT CASP9 INAVA GP1BA DKK1 PLA2G6 DNAJB11 KIF1B SAR1B TREX1 PTGS1 SLCO1A2 CRB2 NOTCH1 RELA MMP12 CCL5 RET GNB3 CFI SORL1 PLP1 F2 SERPINE1 AGTR1 GCH1 CBS ASPA HTRA2 PRX INF2 MAP2K1 PLEKHG5 MAPK1 DES TLR5 KRT5 CD40LG IKBKG PKHD1 IRGM TCN2 ATP2C1 ZNF687 IGHMBP2 LRP6 SLC37A4 MEF2A SAMHD1 POMC LEP DLG4 MMP3 SLC52A3 FARSB RHCE PMP22 GALC HTT FBXO7 GRIN2B VEGFA ATP2A2 MORC2 LIPA OLR1 SERPINA1 NAMPT NOTCH3 ZFAT CYCS PNPLA2 SEC63 ADIPOQ MUC1 DYM IL1B GLRB PGAM2 SOD2 NOS2 JPH1 PLAT ADAM17 BMPR2 MPV17 GFAP ECM1 FAS MYO9B ATXN3 ATP7A BDNF COL4A1 CAV3 GLA TNNI3K ARPC1B TF PLAU PSEN2 GNB4 IL10RA SLC22A6 CLCN5 PYGM PFKM ZAP70 PROC C4B MPZ GSTT1 LIPC GBE1 UCP2 MMP1 COL9A3 PRKAR1A ATG16L1 GLRA2 MMP8 SELE RHOA VPS35 COL2A1 HMGCR LRP5 PRNP SORT1 GLRA3 NGFR NCF2 DNAJC6 BBC3 ABCC6 CYBB IFNG NLRP1 NEFH SQSTM1 APC BCKDHA EGR2 SIAE ANXA1 TNF HDAC2 COLGALT1 SFRP4 NINJ2 UCHL1 PHKG2 BCL2 CHCHD2 SBF1 CPB2 MED25 ABCG8 APOE PDZD7 F11 NEK9 GSTM1 ROBO4 BAX PROM1 G6PC1 COX6A1 ITGB2 HLA-DPB1 JAM3 HMOX1 SPG11 CEBPB S100A4 SNCA RB1 NPC1 HLA-DQB1 NPC2 MYH9 PDE11A IL1RN GRM1 PDK3 NPPB PKDREJ GLE1 SYNJ1 COL1A1 IRS1 SAG SH3TC2 CASP8 FOXD3 EDN3 RBP4 APP GIGYF2 MAPT GLUD2 MFN2 DHX16 MTHFR PRKN CCL3 SLCO1B3 JUN MYO5B LITAF ACTA2 GATA4 SURF1 IL23R HOXD10 INS HNRNPA1 SLC25A16 ABCA7 PDGFA RAB7A F5 DNM2 PINK1 MMP10 CILP HBA2 NPR3 TGFB1 CCL2 GRK1 PARP1 SLCO1B1 AOC3 VCP SGK1 ABCC2 SLC22A8 SBF2 ALDOA EGR1 DZIP1L
Column: Table3.XLSX-ALL-462-Unnamed_3
Caption: Click here for additional data file

Genes (279): GLE1 NOD2 SMPD1 JPH3 OCRL SAG BCKDHA INF2 EGR2 NCF4 SFRP4 ZAP70 PSEN1 EDNRB ENO3 CX3CR1 ATXN3 PKD2 SLC52A3 ABCA1 PHKA2 JPH1 SBF1 VWF PRKN DYNC1H1 HNRNPA1 CACNA1F PDZD7 PYGL COL4A2 KARS1 HEXA PSAP GANAB FOXD3 HNRNPA2B1 BCKDHB LRSAM1 GFAP GARS1 COL4A1 PHKG2 POGLUT1 MTHFR PRKAG2 PMP22 XK GRK1 PRNP PARK7 RHCE ITGA3 APP GLUD2 MARS1 PKD1 FARSB IL6 IRS1 PON1 PPM1K PNPLA2 HTT CYBA EGFR PRKCSH HLA-DQB1 MME PHYH FBXO7 NSMCE3 CLCN5 PON2 HFE CHCHD2 PSENEN ALDOA TBP ATP7A PLEKHG5 ZNF687 VPS13C NPC1 APC PHOX2B VCP SPG11 DHTKD1 IRF5 ABCA7 PTRH2 HEXB GBE1 AGL COL2A1 PDE11A TNFRSF11A EIF2AK4 NCF1 DZIP1L HSD17B10 NOTCH1 CALHM1 ARPC1B ITPKC ZFAT UMOD CCL5 SNCA GALC ABCB1 MUC1 NAGLU JUP SEC63 HSPB1 ADAM17 PRPS1 GLA IL10RB NCF2 MED25 ATXN2 PRKAR1A GBA1 ABCB4 LIPA TIRAP CCL2 SIAE PKHD1 IRAK4 RYR1 ADH1C LITAF ADAM10 POFUT1 IL10RA DNAJB11 HSPB8 MTMR2 PDE8B ATP2A2 SLC17A5 L1CAM PYGM MORC2 ATG16L1 EIF4G1 SP110 HOXD10 G6PC1 STAT3 ELOVL4 SERPINA1 NEK9 IL23R SERPINA3 TNNI3K ECE1 ABCG8 APOE PDCD1 MYO9B NEFH PLP1 GYS1 NLRP1 MYO5B CAV3 GDNF FOXC2 ENPP1 UCHL1 DBT YARS1 COLGALT1 DNM2 PRX KIF1B LCAT ALG8 GYG1 GP1BA RNF213 PKDREJ GDAP1 SLC37A4 TLR5 LRP5 GAA MMP3 PDK3 CRB2 PLAU GIGYF2 SLC25A16 PSEN2 HMOX1 GYS2 BMPR2 TNFRSF11B SBF2 IRGM FIG4 EDN3 ITCH ACTA2 PMP2 TGFB1 NDP MPZ ECM1 TRIM2 HLA-DQA1 SOST ABCA4 SQSTM1 HARS1 MPO NOS3 SAR1B LDHA LRRK2 COPA LAMP2 IKBKG FGD4 CTLA4 SLURP1 PLA2G6 NAGA PFKM CYBB DHX16 RET CD36 ASPA PGAM2 MFN2 SYNJ1 COL9A3 ROBO4 VPS35 LMNA NDRG1 COX6A1 CILP MEF2A IL10 PINK1 NPC2 KRT5 DNAJC6 A2M ATP2C1 MPV17 RAB7A INAVA TG ATP1A1 HLA-DPB1 ATP7B NEFL GATA4 IGHMBP2 AARS1 HTRA2 COL1A1 APOL1 SMAD6 MAPT LRP6 GNB4 SH3TC2 DYM SURF1 PROM1
Column: Table3.XLSX-OMIM_281-Gene_symbol
Caption: Click here for additional data file

Genes (128): CHI3L1 IGF1 COL4A1 PRKAA1 F2 CD14 LMNA PSEN2 C4B CBS ANXA1 MMP2 F3 OLR1 CYBB PTGS2 TCN2 PON1 IL1RN CPB2 CCL2 NOTCH3 MMP1 TREX1 ADAMTS13 ADIPOQ CX3CR1 GLA APP SMAD3 TGFB1 F2R ABCB1 SRF ALOX15B SLC2A1 GNB3 HMOX1 AGTR1 NINJ2 MTHFR S1PR2 F13A1 MMP9 LEP SERPINE1 SGK1 DNM1 APOB NPPB APOE MMP10 LIPC DKK1 ACTA2 TARDBP ABCA1 APOL1 CAT TLR4 TNFSF4 SORT1 PDGFA SAMHD1 CRP BCR KLF2 GSTM1 SORL1 F11 TF FGA MMP8 CETP TTR CST3 ABCC6 VKORC1 JAM3 MYH9 ADM2 IL10 CYP2C19 RNF213 F5 NPR3 CYBA TNFRSF11B SREBF1 DPP4 RAC1 CYP11B2 BDNF LTC4S DES TNNT2 RHOA MMP12 COL4A2 PSEN1 CCR5 ACE TNF TP53 GSTT1 IL6 MFGE8 MYOCD CYP4A11 SRXN1 PTGS1 PLAU ESR1 SREBF2 SLC2A10 LRRC8A GP1BA PLA2G7 HIF1A AGTR2 RBP4 VWF NAMPT P2RY12 PAPPA F7 SLC6A4 GCH1
Column: Table3.XLSX-NCBI_129-Gene_Symbol
Caption: Click here for additional data file

Genes (22): MAPT SNCA APP APOE PSEN1 GLA CD40LG NOS3 MTHFR VEGFA IL6 IFNG INS CRP TLR4 TP53 TGFB1 F2 TNF F5 ACE VWF
Column: Table3.XLSX-GeneCards_22-Gene_Symbol
Caption: Click here for additional data file

Genes (15): SLC22A6 ABCB1 SLCO1A2 SLC22A7 SLC22A8 ABCG2 SLC16A1 HDAC2 SLCO2B1 SLCO1B3 ABCB11 HMGCR SLCO1B1 SLC22A11 ABCC2
Column: Table3.XLSX-Drugbank_15-Gene_Symbol
Caption: Click here for additional data file

Genes (57): POMC MPO STAT3 NFKBIA PTGS2 MAPK3 IL1RN ACE TP53 CXCL10 ICAM1 PLAU PARP1 VEGFA SOD1 RB1 MAP2K1 CASP8 HMOX1 MMP2 PLAT S100A4 TNF IL1A FLT1 F2 NOS2 CEBPB CCL2 CASP9 CCL3 NOS3 BCL2 MBP IL1B CAT JUN EDN1 BDNF EGR1 BAX EDNRA SOD2 CYCS UCP2 MAPK1 BBC3 IL6 HIF1A MMP3 TGFB1 BCL2L1 SELE TNFRSF1A RELA CASP3 MMP9
Column: Table3.XLSX-CTD_57-Gene_Symbol
Caption: Click here for additional data file

Genes (37): ADORA3 FAS GLRA1 NGFR PARP1 SOD1 ALDH2 EPO CNR2 PLAU DLG4 F10 PLG GLRB VKORC1 PROC GRIN2A ITGB2 GLRA3 HDAC1 GLRA2 EGFR HTR2A GRM1 EDNRA KCNMB4 CPB2 HBA2 DRD2 PTGS2 AOC3 CNR1 GRIN1 CASR PTGS1 CFI GRIN2B
Column: Table3.XLSX-TTD_37-Gene_Symbol
Caption: Click here for additional data file

Paper: PMC8155632
